Paper: PMC8093257
Gene lists read by software from the paper's tables and supplementary files (Rummagene). Names were converted to human gene symbols, whatever the organism studied; row order is not kept.

Column: 41598_2021_Article_88976.nxml--Parameters
Caption: °C, followed by 15 s at 95 °C, 60 s at 60 °C, and **4**  Forward and reverse sequences of primers amplified genes; *: Designed by authors, P.L.: Product Length; FASN: Fatty Acids Synthase; SCD: Stearoyl-CoA Desaturase; ACACA: Acetyl-CoA Carboxylase Alpha; COX-2: Cyclooxygenase-2; TLR2: Toll-like Receptor 2; NF-kB: Nuclear factor Kappa B; LTF: Lactoferrin; PTX3: Pentraxin 3; NRF2: Nuclear Factor Erythroid 2-related Factor 2; ACTB: Actin-beta; G6PD: Glucose-6-phosphate DehydrogenaseFASNSCDACACACOX-2NRF2TLR2NF-kBLTFPTX3ACTBG6PD
Genes (8): ACACA, LTF, NFKB1, PTGS2, PTX3, SCD, SERPINB3, TLR2

Column: 41598_2021_Article_88976.nxml--Genes
Genes (10): ACACA, ACTB, FASN, G6PD, LTF, NFKB1, PTGS2, PTX3, SCD, TLR2
